Paper: PMC8806931
Source: Rummagene, which extracts columns of genes from supplementary tables. Genes are given as human symbols even where the study used another organism, and not in the table's order.

Column: KBIE_12_1967029.nxml--Gene
Caption: in the PharmGKB database, and 12 potential target genes were identified, as shown in **Table 1**  Targets gene of the prednisone and prednisoloneCXCL12DROSHADOK5ABCB1GSTA1CTLA4LINC00251BMP7GATA3DSE, TSPYL1PANPLA
Genes (8): CTLA4 BMP7 ABCB1 DOK5 CXCL12 DROSHA GATA3 GSTA1
